Paper: PMC9166405 (part 2 of 2)
Gene lists read by software from the paper's tables and supplementary files (Rummagene). Names were converted to human gene symbols, whatever the organism studied; row order is not kept.

Column: pgen.1009782.s012.xlsx-TableS3_Manceau_et_al-Gene
Caption: microarray data on 99 PAX3-FOXO1 and 34 PAX7-FOXO1 biopsy samples [15] (Fig 2D and **S4 Table**)  Differential analysis of PAX3-FOXO1 and PAX7-FOXO1 expressing biopsies transcriptome [12].Genes mean expression in PAX3-FOXO1 or PAX7-FOXO1 biopsies. Results of paired t-test (P3F/P7F). Only genes with a p-value <0.05 are shown. Association with PAX3-FOXO1 or PAX7-FOXO1.(XLSX)  Click here for additional data file
Genes (1804): DNAL4, NKAPD1, METTL13, COX10, USP24, S1PR1, SF3B1, NRIP1, FKBP1A, MAP3K13, DIAPH2, S100B, LHX2, NARS1, CLBA1, ONECUT1, NOL8, CACNA1A, IRF7, PTPRN2, UBE2J1, MTMR2, MRAS, ZFPM2, KIAA0513, SYNPO2L, ACADM, LPL, CRELD2, TSC2, TMEM50B, NDRG4, MT2A, TGM3, MICAL2, MAP6D1, ZW10, SYCP2, HDAC6, FECH, UBE2L6, SLC31A2, LMCD1, HAO2, DERL1, IL6ST, MAP3K14, MEIS2, CD47, MYO1F, SCRN1, TMCO1, ZNF318, C1GALT1, RND3, BNIP2, AKAP7, KIAA0319L, EHD3, MAGI2, PPM1D, USP18, GRK3, ARID3A, HPS6, CCN4, CYP1B1, TNIP2, METAP1, PPP1R3D, PEX3, VHL, SHMT2, TMEM14A, DSG2, SIK1, STX4, MARCHF1, TBC1D9, NFS1, SLCO3A1, TMEM176A, BBLN, ATP11A, AHI1, RWDD3, MARCHF6, COPA, RAB38, PGF, MAPK6, GYPC, RAB20, GFPT1, SIRT7, UBE2Q1, RNFT2, AKAP6, CTSV, PPFIA2, MTRR, TERF2IP, HSD17B4, GMPR, TOX, ARPC5, PPP4C, SYT13, ETHE1, TMEM121, SLN, ARPC2, SH3GLB1, EPS8, PLEKHA4, ALDH5A1, DENND1B, LIPG, PDCD10, ALDH9A1, PDGFB, NOD2, MXI1, RPS6KA1, DENND4B, TSPYL1, MYRIP, SLC17A2, OTC, ECE1, GTF3C1, VPS35L, CD200, RIMS3, COPS7A, C21orf91, PIWIL1, CYFIP2, STK11, CDH2, TCF7L1, SCARA3, MEGF8, MGRN1, THBS1, FAM168A, IFNAR1, CLMN, KRT10, DNAJC17, SERPINE2, ISCU, C1GALT1C1, FAM184A, GTF2E2, TBK1, SLC7A4, ADGRB2, DMAC2, CRH, LAMA4, PACS2, OGT, STAU2, NUCB2, CHAT, TMEM106C, CALHM2, CASS4, ARIH1, SPINK1, RTEL1, ARHGAP29, LCMT1, CUL1, ZNF136, S100A2, IL9, ACTA2, MAST2, UCHL5, MRTO4, GCLM, CASP2, SOCS2, ME3, WDR59, MEIS1, C4BPB, BAG2, TNS3, WDR7, GAB2, ALLC, HIF1A, ATP6V0E1, RNF139, HBQ1, KLF10, MIA2, DNMBP, TPK1, CDKN2C, NEFH, HIP1, SLC4A4, GLB1L2, IP6K1, CREB1, SEC14L1, GMFB, TUBGCP3, GSG1, SUCLA2, C1S, PTPRS, RAB21, PDE3B, DOCK5, DDAH2, MLXIPL, CLPB, PRKAR2B, MARCKS, TBC1D4, RIMS1, RPS6KA2, TLE1, ACSL3, CHIC2, TMEM168, ASAP2, FCER1G, FAM90A1, PDXK, ERBB3, ZNF544, CDR2, KCNAB1, ATG3, LY96, GRK4, KCNMA1, KCNF1, DOCK4, AUTS2, RRP15, SLC61A1, TUBB3, SUMO3, ZNF274, TRAPPC6A, KCTD12, C6orf62, IPO7, HSPA4L, DPH2, DDX25, TMEM9B, HDAC4, SUSD5, MCFD2, NOTCH4, TNXB, PSG4, RGS3, METTL4, MAK, SENP2, MYDGF, HSP90B1, KLHL24, MRPL39, FARSA, SCN5A, TMEM45A, SLC5A3, NONO, CUL7, VPS39, LUM, TRAF4, CLOCK, MSRA, BEX4, PSRC1, MYLK, ZNF219, SH3YL1, ARIH2, MACIR, PRLR, CCDC28B, ACTN1, BAG1, SLC25A15, PI4KA, KCNE4, NAPG, ADGRE2, ING2, CAPN3, TCF25, UBE2E3, CAST, PHKA2, SLC25A30, ALAD, PLS3, VARS1, ZNF706, TGFBR3, CAMK2A, IMPACT, CHODL, DNALI1, SIRT4, DCHS1, CFH, DNMT1, HEPH, TTLL4, DAZAP2, PLBD1, IMPA1, PLAAT1, BGN, SLCO1B1, CLN8, LRRC20, BMERB1, ACTA1, OS9, ANKH, EHMT2, ERO1A, PSG11, NUBP2, NMU, ZNF428, ZMYM1, TFRC, KIF20A, NSMAF, RCN2, COMMD8, SLC2A6, GLRX2, ST3GAL6, DENND3, NTRK3, NAB1, ACTR8, RNASE6, FHL1, CAVIN3, SLC44A1, ADAM28, ARHGEF18, ZNF91, PFDN4, ADD3, MYL1, NCALD, AGBL5, HIVEP1, ANTKMT, WHR1, INSM1, H6PD, C11orf24, ALDH7A1, LDHC, ZSCAN18, SPIN1, IFITM1, NUP58, CIRBP, LSM6, CYBRD1, HAAO, SYNJ2, NUP98, FOXO1, ASB1, ETNK1, ITGBL1, SLC16A1, BHLHE40, CDC42EP3, ARB2A, SLC2A4RG, THOC7, FAM89B, FOXL1, CNGA3, AKAP12, PPP1R13L, FOXA2, MYBL1, MPPE1, THOC5, SLITRK5, MAGED2, ARHGAP25, CUX2, CDH13, AXL, FGF7, ZNF83, CCNA2, INSIG1, PRKCSH, CASP9, BCL2L13, ARID1A, FNBP1, ST8SIA2, CHRNB3, SLC27A6, PYGL, MEP1A, PPP1R16B, CD55, CRYM, CAMK2G, MLYCD, EIF4G3, SUB1, SLC39A14, DYNC2LI1, DERL2, DNASE1L2, FAS, CRMP1, RNASEH2B, SLC7A5, RGS19, AMPH, GPN1, SHC1, TM6SF1, OSTM1, EEF2, QPRT, NACC2, TLL1, PDLIM5, PLSCR4, CTNNA3, PACS1, MYO1D, SERPINF1, GNG3, PPRC1, EDNRA, FXN, PIK3C2B, NPY5R, PUM1, RAPGEF5, RADX, CDH1, TRIM14, PHC2, SLC22A17, IFT38, SLC6A20, ALCAM, USP6NL, LAMA5, CSRP3, FLOT2, MAPK8IP2, TCF3, ECHDC3, DCN, ZFAND1, RARRES1, MSX2, GOLGA3, LRRN3, ARPC3, PSD3, HNRNPA0, SEC24D, MAGEB3, ACADL, SDHC, TMEM204, BAZ2B, NETO2, ZNF432, PLEKHF2, ACKR3, CLCN3, MBOAT7, SCAMP3, RAP1GDS1, PIK3R1, CACYBP, CACNG4, POLH, ATXN7L1, AACS, KIF5C, LDAH, CDH4, LSM7, HSBP1, PPP1R9A, DAPK1, ADCY1, KIAA0040, SV2B, PARP12, SMAD3, TESK1, SLC6A3, DDX47, MYBPC1, NPY, TTBK2, LRRC59, FAM117A, PCTP, TNFSF10, GUK1, BCHE, NSFL1C, ZMAT4, TMBIM1, RB1, FXYD6, PRKCQ, ACE2, HAX1, TOX3, CCND1, ATP9B, PLA2G2E, PEX7, IL1R1, OR51E2, IARS2, ASTN2, ARHGEF10L, IER3, SDC2, SAMSN1, ADRA2C, SRI, DUSP5, CASP7, SLC66A3, CD9, TNKS, CYP2U1, ANXA7, ERGIC2, MYF6, TRAK1, ATP2B1, NKX2-8, TUBB2B, MPHOSPH6, EPB41L3, RFX1, ANK3, GJA1, ADRB2, SLC25A32, PSKH1, TBC1D5, PLEKHA1, TRIM32, TPM1, EIF3G, DENND5A, AKAP8L, HES1, RHOBTB1, ITPRID2, KDM3A, MKRN1, FLVCR2, VASH1, FANCL, TST, PPIC, NR2F1, NOTCH1, ACTR5, NFAT5, NAGA, MXD3, SH3BP4, PALLD, SREBF1, ZNF148, SNX16, SLC12A6, PLCB1, AHCTF1, TSPAN3, TNPO1, NOVA1, HDAC1, ADAM9, PRMT7, PPM1F, PSG6, SGPL1, ADIPOR1, ZDHHC13, FBXO28, WEE1, ELL2, C6orf47, MYO5C, ART3, LRP3, ITGAV, HTRA1, CA3, TMEM135, OR3A2, DYNLL1, CRCP, MAK16, APOLD1, EXOSC8, RFTN1, CPE, MPPED2, PCCA, C1orf105, PLCL2, RAB3D, TFAP2A, DLG5, MME, TFCP2L1, TLR4, RAB3B, PIP4K2C, PRMT2, RNF122, FKTN, SOCS6, WDR45, TMX2, TLE4, MAPK1IP1L, AKR7A3, ARK2N, POU5F1B, PDE2A, ACSL1, OSBPL10, ST3GAL5, SPR, TRIM58, RPL27A, CDYL, CUTA, ANO10, EFR3A, EPS8L2, P4HA2, MT1F, CD46, MT1G, PTTG1, BMP7, LPP, SPOCK2, DCTN2, SLC2A2, RPL38, BASP1, IL13RA1, PIGQ, KRT33A, ARMCX2, PRNP, KRT18, MCF2L, SPTBN5, HCK, MCOLN3, GRIA4, PLEKHB1, NDST4, ENOX2, ITGA4, ZHX2, SNTG2, RPAP2, CSNK2B, TNFRSF13B, RAI14, FGF2, PALM, BEX3, ATG9A, DAG1, NOAZFP, FOXD1, ERCC2, FARS2, TMEM176B, TRIP12, CLDN5, HRH3, CLGN, POU3F3, SYNGR3, CREB3L2, SDC3, MICALL1, POLA2, GRPEL1, TSPYL4, SHISAL1, CBFA2T3, HEXB, MTMR6, MEGF9, CAMK2B, SSR1, PQBP1, IDH2, XBP1, SALL2, ACTL6A, DHRS7B, RELN, HHLA2, PPP1R3C, APBB3, WDR41, ECT2, STEAP3, SERPINI1, CNIH1, BLCAP, FGFR1, SCPEP1, GNG11, HMGB3, GNPAT, FAM111A, FASTKD4, BRF2, CHMP7, RNH1, SND1, TPM3, ERG, MRPL57, CRYBB1, CTBP2, SERPINB9, PCGF3, PSG2, ZNF8, ZMYM4, JUNB, RNF103, TTC28, DAAM1, EI24, RAD23B, THBD, YJU2, CDC73, FN1, RNFT1, SGCG, NSUN7, MYO6, CUL3, TMBIM6, SCRIB, TOM1L1, HSPB8, INTS11, DAP, SLC7A1, GHR, COL15A1, OPHN1, TREH, MLLT11, TNRC6B, ORMDL2, PIAS1, MAP3K7, HRH1, GPC5, EPPK1, CHSY1, AP1S2, LPAR3, GNPTAB, MCTP1, CIAO1, ZC3HAV1, B3GALT2, ICAM5, GYG1, METTL9, IKBKB, JAK1, DUSP10, REEP5, RPS6KA3, BMP8B, SSBP3, STC1, SPINK5, PKNOX2, PKNOX1, SKIL, PCDHA9, RUNX1T1, GRM3, GCDH, EDN2, ZCCHC24, ARHGAP17, SLPI, INHBE, SSTR3, PARP1, MX2, BLZF1, WSB2, SMAD7, CCNB1IP1, SPN, MRPL19, NECAP1, PLSCR1, SASH1, SRGN, MTHFD2, DDB2, GRAMD1C, CTDSP2, SNN, MYL11, NKAIN1, ADGRE3, PLAAT3, UBL3, WASF1, SOAT1, PGRMC1, TCAP, TACC3, GABRB3, BCL3, WIPI2, CRISPLD2, N4BP3, LBX1, KRT8, GEM, GSDME, DYNC1I1, PTER, ZNF292, WWP2, SCNN1B, TSPAN15, MACROH2A2, NTAN1, MLF1, KLHDC10, HSDL2, SYNE1, ZIC1, WDR6, BCL7A, RRAGB, CLSTN2, NEK2, SLC35D2, KPTN, LDHA, DIO3, TRIB3, ZNF195, PPP6C, PPL, VRK2, RNF6, C2orf42, CACNB2, STX18, SATB2, SMAD9, RIMBP2, ZNF532, SFXN1, RYR3, CDH19, TRAPPC2L, ERBIN, CSTB, SAP18, ARHGAP22, JAG2, FAM3C, MYH3, APH1B, BEND5, MAGEC1, TRAF6, F2RL1, CHUK, ZNF821, LRP10, SLC47A1, MYD88, GLG1, MMP9, DSCAM, FRAT2, MGP, EHD4, POLR1C, ST13, TTC31, MYH7B, LAIR1, TRIO, ASNS, PRKCD, MAP3K11, SHCBP1, A4GNT, PAPSS2, IL5, CRIPT, PURA, OPCML, MMP17, PRODH, FAM171A1, EVX1, CYB5A, LGALS8, DCPH1, ASPM, C1orf54, PDE8A, APEX1, PGM5, MYL3, SMYD2, MLLT3, POLR2K, CD163, GBE1, GAP43, SAR1B, EAF2, RASSF2, FAM110B, CALCOCO2, FAT1, PODXL2, DYNLT3, SYNGR2, PTEN, PLOD1, FRZB, SPRY2, ZNF248, SIPA1L1, TEAD4, ING4, CRIP2, PRKAA1, CNIH4, HECA, PSG1, ZNF606, HOMER2, TRO, CYP2D6, LRCH3, TRIP6, IFT81, SMAP1, AMPD2, ZEB2, CCDC90B, SLC25A36, MTF2, PLS1, ADCY7, SHC2, KIF17, MSN, LTBP1, SERPINH1, SLC11A2, CDCA3, SLC38A12, KCNIP1, GRIA3, GATA6, UQCRB, ARMCX1, ARHGAP6, KCTD9, NINL, POMP, NOX4, ATP7B, SGCB, STC2, FZD2, PNRC1, COBLL1, FKBP11, DST, DNMT3A, ATP6V1C1, ITSN2, CNDP2, RIN3, ADNP, WBP2, B3GNT2, GCC2, TCIRG1, RSBN1, SMARCC1, SHROOM2, RBM3, STAM2, UST, CCKBR, DPYD, POLR1E, ST8SIA5, BCL6, MAP1LC3B, IFT57, GNAQ, RACGAP1, NEBL, PDIA4, SLC26A4, CHPT1, APOBEC3C, BAZ1A, PLPP1, KLF3, CDH7, NEFM, EIF3I, FGD1, ASPA, ASRGL1, UTP18, USP11, NDUFS4, CITED1, APTX, TRIP13, RPL37A, ADAM17, KIF3C, MGAT5, TMEM222, ZNF804A, SOX9, TFE3, TICAM1, CEP162, ATP5MG, SLC7A8, EDAR, NEDD4L, SCARB1, VKORC1, CDK5, NFKBIE, FERRY3, DIRAS2, KDM4A, TMEM147, MSRB2, WDR13, HPS4, HSPA5, FOLR2, SLC25A37, ENO3, CSRP2, CDKN1B, PDLIM2, TBC1D19, HMX1, ARTN, LANCL1, NKX2-2, SDHD, CYP11A1, SNX7, SMPDL3A, LASP1, FKBP4, PPP1R10, ECHDC1, CYBC1, FASTKD3, MT1X, ETV5, ABHD3, HPCAL1, RAB33B, CACNA1D, INSIG2, PLXDC1, FRAT1, COL16A1, EXD2, COL5A1, E2F8, PKN1, OCLN, MED27, MORF4L2, USF2, FCGR2A, MYH7, CEACAM21, TNFRSF1A, C1QTNF3, KDR, C6orf120, MEF2C, BCAM, KATNB1, ACVR2B, LRRTM2, ARHGDIB, TTN, CDKN1C, KHDRBS1, BACH2, DPP6, UBA3, PGAM1, ZNF668, TRAM2, SHB, MICAL1, HDAC2, FAM32A, MYO15A, CYP2R1, FGF13, MIA3, RBM15, PEG3, ASCL1, ESRRG, SCMH1, OGFRL1, ALOX5AP, APIP, GLRA3, MID2, RAB29, MLX, GGT5, C3orf52, TFF3, SLC7A2, LCP2, CRABP1, TM2D3, RNF186, MN1, CGRRF1, DUSP8, CNNM3, MPHOSPH9, RCHY1, MACF1, PHYH, RLIG1, LAPTM5, ATP11B, DONSON, EGR2, GATAD2A, RYR2, SRP54, TBC1D8B, THBS2, EFNA1, NID1, CELA2B, KLHDC2, ARL4A, HHAT, URB2, ALG8, ATF1, FLT4, ARL1, GSTA4, TRAPPC2, ZMIZ1, B3GAT1, UBAC1, BCAP29, GAL3ST4, MYC, KCTD15, STAT3, RORA, ATP1A1, DOCK10, TRIM62, ABCA1, MED12, TARBP1, TPX2, OSGIN1, NRTN, LDAF1, RASSF4, GOLM1, EIF4ENIF1, SULT4A1, C1orf50, EPHA4, TCF20, PHLDA2, HPS5, CELA3A, GTPBP2, BICC1, PDS5B, STARD7, CNN3, CD72, ERI3, PRR13, ARRB1, KBTBD4, TYK2, MYL10, AMOTL2, HMOX1, OLFML2B, GUCY1B1, LLGL2, SKP1, CDK5R1, QTRT1, DCK, TUBGCP4, MDH2, CAPN6, JMJD6, CAMTA1, SINHCAF, TAF5L, PPFIA4, TIMP1, SLC5A4, LRP5, RABIF, SDC4, BID, SH3TC1, MEOX1, TCTN1, DGKD, ITPR1, SERPINB1, ANP32E, PLEKHM1, GRM4, F3, KLHL2, CAMK1D, CACNA1E, ALOX5, GPN3, UBE2H, EFS, SPOP, TMEM131L, PSMB1, PANK2, AJAP1, WDR73, CAPN7, RAB7A, EEF1A2, PAQR4, THAP1, PEPD, CHD3, SOX11, IL12RB1, PAX6, KRT33B, PREPL, KCND2, GRB10, TMEM177, UNC13B, PTGIS, IBSP, LXN, FRMPD1, ATP13A2, SAC3D1, POP5, RIT1, NOP2, SMYD3, METTL1, ATP8A1, ATG101, RBPMS, SOX3, NPHP4, LGALS1, HPSE, VAPA, KCNN3, FDX1, RETREG1, GNS, ARFGAP3, PSME2, HK1, ST6GALNAC2, DCC, NRP2, NCK2, MAST4, LGR5, FOXF1, NUP37, ENOX1, REEP1, NPC1, PLXNA3, CEMIP2, RPL34, R3HDM1, LOX, YTHDC1, MRPS11, SOX12, RBM47, CDCP1, RAPGEF4, UBN1, RTL8C, INA, LPAR2, KDM5B, PMP22, VWA5A, CASP6, UGDH, FAM114A1, ELOC, ANO1, DBI, RAB35, RPS27L, ANKLE2, TBCC, LRRC32, DNMT3B, CUEDC2, PRKCH, PSG3, GLO1, TERF1, PBX1, GCNT1, CPT1A, CDC50B, NTRK1, TBC1D1, BPI, DCX, FAM174B, FAM8A1, ACSM5, CCT5, CDK2AP2, DNAJB5, NIPSNAP1, HSPB1, PLOD2, PALMD, NEB, ZNF264, HDC, DACH1, PGD, TP63, MARK1, SCG5, SLC38A1, MTMR9, HOXA10, TCTN2, CD58, SETD4, PRKCA, NDUFS7, SAGE1, PJA1, ICE2, ZFHX2, LRRC49, IRGQ, LDOC1, SUOX, DUSP7, RGS1, DTNA, PIAS2, ITIH5, TRIM27, COX17, VPS13A, BICD2, ZBTB22, ANGEL2, MRPL16, FOXF2, ZNF468, EBP, ENPP1, NF1, CTSC, GPHN, ISG15, ATP1B2, PRDX4, LIMA1, LHB, THSD7A, APC2, RPS6KB2, FJX1, ITPK1, PER3, N4BP2L2, THBS4, EBAG9, ANXA3, JOSD1, IER2, NEK11, HR, TACC2, MAMLD1, ABCA7, DSP, SDF2L1, PSG7, NDEL1, LIMCH1, KIF18B, PA2G4, GNB1, INAVA, LOXL1, KIT, SNTB1, DPYSL4, PHTF2, IL15, SSX5, FOXI1, HNRNPM, MINDY1, GABRA5, PCSK2, AKR1B1, CCDC25, PTPRU, GLI2, ZNF516, CCDC47, TNNC1, GNL3L, ZNF93, APOBEC2, MCUB, EIF5A2, TLN1, RASIP1, CKM, DRC9, TGM2, CHRNA6, SAXO6, VWF, VCAM1, MEOX2, STMN4, PPP1R1A, PAWR, SPCS3, GABRG3, KIF1B, TMCC1, LHFPL6, ATF3, FABP2, ADCY2, PFKFB3, PDLIM3, DBF4B, MMP15, PIGK, GOLGA7, SHOX2, IDH3A, SNX3, SIX3, ADCYAP1, ATXN1, TFB2M, PPP1R11, APP, MT1H, ERLIN1, SOX13, ENY2, NDUFAF4, LRIG1, ZKSCAN1, IPCEF1, PRDX2, BLVRA, ABCG1, IQCK, FPGS, OLIG2, TSFM, CDKN2A, SLC1A4, URB1, KYAT3, NEO1, LAPTM4B, MRPL24, KIDINS220, CTNNBIP1, CLASP1, CSPG5, YPEL1, FYN, TPPP, SH3TC2, ZNF185, SPA17, TENT5A, BTBD3, NCK1, PECAM1, POLR1G, MAP1B, QDPR, CKAP4, PTDSS1, TNPO2, IGFBP2, GLRX, GPC3, BEST1, XYLT1, ADGRG2, ISG20L2, HOMER3, RGS4, ADGRD2, KREMEN2, KRT31, ABAT, TK1, DYNLT1, AGFG1, CHN2, SLC39A8, LAMC1, PYGM, CARD10, LGI2, CETN2, BDH1, NSG2, CLCN7, AURKA, NUBP1, GSK3B, FAM13B, AGPAT4, GAS1, TUBA1A, CDK4, AUH, NAP1L2, CRAT, IQCE, MTF1, MYL2, MAST1, SEC16A, MRE11, HOPX, SMN1, ZNF536, TMEM43, COPS5, CMTM6, REC8, TIGAR, NDST1, COL4A5, ARSB, SUV39H2, CCNJ, ANAPC10, RAP1GAP, SNX19, PRRG1, PRKAG1, POU4F2, SETBP1, CIB1, MAP2K7, MYOM2, FGGY, ASS1, SCAMP2, PLCH1, OXCT1, TP53BP1, RBM15B, PHYHIP, STAP2, MYCN, CPOX, TWF1, MGST2, HMGXB3, SPAG9, HERC5, SALL1, PDGFD, TNNC2, MTR, CDH22, FGF9, ENTPD4, CRIP1, RANBP17, ZNF415, PHF11, NUDT11, ATAD2, ERC2, TSLIG2, CEBPB, REEP4, EPHB2, INPP4B, PTK6, INPP5J, TRIAP1, ANKS1A, MAGOHB, PARVB, IL11RA, OSBPL2, SGSM2, CEMIP, RABGGTB, ACAN, KIAA0753, PAK4, PICK1, NIT2, GREM1, SLC1A2, IFT122, ZNF345, CD93, CDC50A, ACTN3, ZIM2, CD59, ENTPD1, NR5A2, SRPRA, PDC, PRPF18, CSDE1, SETMAR, CTNND2, CALR, SIX2, OSBPL1A, NACAD, PAX3, GSTO1, MB, MANEA, MAGED1, PON2, BTD, PHF20, SSX1, SCN3A, TOR1B, JUND, STK10, XPNPEP2, ARSF, ATP6V1F, RECQL, ABCA5, SEZ6L, DENND2A, SLC27A2, AKIRIN1, MAPK9, NEK7, CHIT1, MFHAS1, FBXO42, ADAMTS5, NAV2, UBXN8, PRAME, PLAT, CHD4, MDFIC, MYL9, CLIP1, CHMP6, RAP1A, EDIL3, GNG10, SOX5, ANGEL1, JRKL, ADGRB3, PAX5, INHBB, ATAD2B, GNAS, TMEM47, RAB3A, PICALM, TKT, FXR1, PMEPA1, BEX1, NOC2L, FLNB, SMARCA4, MYF5, PHACTR1, KLHDC3, NME3, ELOVL1, RORC, SNED1, KCNJ8, SORD, RCN1, EMP2, SKP2, SSX3, KLF11, ICAM2, MYH10, BAMBI
